Paper: PMC3958134 (part 4 of 4)
Gene lists read by software from the paper's tables and supplementary files (Rummagene). Names were converted to human gene symbols, whatever the organism studied; row order is not kept.

Column: tx400402j_si_004.xlsx-PS_up-Unnamed_11
Caption: tx400402j_si_004.xlsx
Genes (433): ADCY9 STAU2 FZD1 PLA2G7 FAM199X RNF157 CDH1 KIFAP3 STK17A HEY2 MMRN1 WRNIP1 CEP15 GCLM MAN1A1 RAB15 KCNV1 PRAG1 GADD45B MCL1 AKR1B1 CAMK4 UBASH3B NTNG2 PKIB ZDHHC21 LAMP3 PDE4DIP BNC2 RALGAPA2 CIB1 ERBB4 AGA TRAK2 KLF12 SIK2 RIMS1 GYG1 PARM1 ITPR1 FNIP2 ATG4A CASZ1 KRT23 LTBP1 DSC3 ATG10 FAT3 EPOP TRIM55 SLC27A4 STXBP5L EMP1 PCDH8 CHN2 PAK1 S100A14 CNDP2 SERP1 ETNPPL KCNMB4 IGSF3 NUP62CL UBL3 PCDH9 ASXL3 ELAC1 ST8SIA3 EGR2 MICALL1 PGM2L1 SYN2 DIDO1 ABHD12B AHR AHNAK2 ATP6V0D1 PDE4D XKR4 ARRB1 TFPI2 SNF8 ALPK2 F5 BMAL1 TDRP CRB1 PSMG1 SLC35F6 RAG1 NABP1 PDE7B LNPEP SYK ALG13 SERPINB9 NENF NUP98 HERPUD1 STS MANSC1 ROBO2 KCTD14 TRMT9B DDHD1 UGT3A1 ST14 SLC38A10 UTRN PGM2 MYO7A LPAR5 TTLL11 ITGB6 FERMT1 KLRG2 CAST TMEM205 BBS9 ARHGEF19 TNFSF8 MFSD6 TMPRSS13 BMPR1B KCNAB1 ARLN KIF6 RBMS3 CYB561 ABAT TNFAIP3 SKAP2 CCN1 AQP11 UGGT2 THSD7A TMEM117 SNX24 MIPEP CDKN2C MAGEA4 MAN1A2 CLIC5 ADCK2 SEPTIN8 LRMDA ADGRL2 EMP2 ESYT2 SMPX SERHL2 CCDC184 FER PF4 FOSB HAS3 ZC3HAV1 RCAN2 ZHX2 NEDD9 ENSA NEFH INA CFAP300 RASGRF2 TNFSF15 MUC4 AP3B1 MELTF NCKAP5 NAB1 FLVCR2 MAGEB2 C12orf56 FYN RGS7 ABCA13 SRGAP1 TBX3 WDR77 VTCN1 PAG1 TP63 GRAMD2B IL6 PAPPA2 CLDN6 POU4F2 PLA2G12A STAM2 ID4 TMEM40 PRSS35 NPL HTR3A LYST STAT6 AIG1 GLYATL1 BPNT2 ATP6V0E2 VPS53 PRRG4 SPX PI4K2B PDCD2 NKAIN2 PEAR1 GLRB EPB41L4B FRAS1 MYO1D PPARA EGR1 TRPC6 C1orf105 DNAJC1 OSBPL3 FAM167A ATP11B KREMEN1 DCBLD1 PDSS2 DHCR24 CRISPLD1 MYRIP EGR4 HCRTR2 PKIA TMCC3 NPEPL1 INPP5F C5orf63 CTDSPL DECR1 HS6ST3 RERG RASSF5 MPZL1 PPP1R13L KLF6 SP6 AMOTL1 ME1 TEX9 DPY19L2 CDCP1 NUDT11 GRHL1 LPGAT1 MACC1 PTRH1 GLB1L3 CHMP3 DLX6 TBC1D1 SLFN11 VGLL1 SUCLG1 EPS8L2 RHOF MGST3 OVOL1 GXYLT2 NUP160 CTNNB1 PPM1L MTHFD2L PDE12 NKD1 PCSK6 NRP1 SFXN3 CTSZ NXPH2 EIF5A SH3YL1 JDP2 COL11A1 FLNB DNAJC6 HS3ST1 ARSD BACE1 SVIP MDH1B SMDT1 FOXI1 ERVW-1 LGALS8 GJB6 SLC18B1 OVOL2 FUT4 MBNL1 EYA2 PHLDA1 RCAN1 MEIS1 SQOR FNDC1 NAGK NR4A3 SFXN2 TMPRSS2 INPP5D SPATA13 GM2A TRAF3IP2 SMAGP EPHB3 TRABD2A PLXNA2 EGR3 LAMP2 ITPRID2 TKTL1 SPIRE1 PCIF1 RAB27A ZFP36L2 HMX2 SLC1A4 SPSB4 CCBE1 SYT13 E2F8 RHOBTB2 PPIF ETNK1 AP1M2 FGF12 GPR155 AK9 TNFRSF11A ANXA9 MAP7 PRTFDC1 SYNJ2 TMEM125 SYNPO2 F3 HEY1 WWC1 NRG3 MFSD1 LARP6 CHMP4C ST7 CCDC85A CADM2 HPGD DRAM1 MCC PLPPR1 USP48 SH3KBP1 CPNE8 MT1F USP15 OLIG3 PPL KRT7 PROM1 EDN3 ELF4 FILIP1L EPHX3 TRADD CAPSL FDX1 CRH TFEB MT2A DUSP26 TMCO4 ITGA2 ANXA4 HHIP TMPRSS11E ABHD17C PIEZO2 ANKRD44 USP25 EPB41L4A GDAP1 EML5 BORCS8 SEMA5A GLS KIFC2 SNCA TCTA CCR1 PLEKHB1 RBFOX1 CCDC71L EZR MYCBP2 SPOCK3 AFAP1 RPUSD3 CA13 GRAMD2A ARHGAP24 SIAH2 NR3C1 CREB3L2 CORO1C IFIH1 FAM111A LMO7 ABHD12 PWWP3B NIBAN1 CGA ELOVL1 ZFHX3 OTOGL SDK1 SPATA22 DSC2 MET ID1 ENPEP TSLIG3A ERICH5 EFNB2 PAK6 TMC5 SUSD5 BNC1 APBB1IP

Column: tx400402j_si_004.xlsx-PS_down-Unnamed_0
Caption: tx400402j_si_004.xlsx
Genes (6): LHX2 DMRT3 SLC27A3 FZD5 IGFBP3 NKAIN3

Column: tx400402j_si_004.xlsx-PS_down-Unnamed_1
Caption: tx400402j_si_004.xlsx
Genes (18): NRG1 SLC6A8 C6orf141 SOX1 FEZF2 PRSS23 SLC6A16 FZD5 DAZL ZNF385B SIX3 NR2E1 TBC1D30 RASSF10 RGMA GADD45G LRRC3B FYB2

Column: tx400402j_si_004.xlsx-PS_down-Unnamed_2
Caption: tx400402j_si_004.xlsx
Genes (56): HES5 SFRP1 NRIP3 NR2F2 SOX11 SLC6A8 ZPLD1 IGFBP3 SCUBE2 MFAP3L SFRP2 SHISA2 CA4 ZNF385B SALL3 C6orf141 H2BC21 SOCS3 MOSMO KCND2 SMOC1 CNTN2 ATP9A SALL2 ZFYVE16 KCNJ13 F2RL2 SALL4 TOX3 MAMDC2 PTX3 CXCR4 FZD2 NAV1 USP49 BEST4 H2BC5 DENND1B FEZF2 ZNF503 H2AC6 STOX1 KIF13A LIM2 GLIS3 YPEL2 TMEM74 DLL1 ECPAS RSPO2 H2BC12 WNT5B VCAM1 DLK1 CCDC136 PRSS23

Column: tx400402j_si_004.xlsx-PS_down-Unnamed_4
Caption: tx400402j_si_004.xlsx
Genes (69): LIM2 GLIS3 WNT5B H2BC5 MOSMO TOX3 CXCR4 NR2F2 RSPO2 MFAP3L SLC6A16 SFRP1 KCNJ13 YPEL2 NRIP3 NR2E1 SOX11 MAMDC2 F2RL2 PTX3 SLC6A8 BEST4 FYB2 H2BC12 FZD5 CA4 CCDC136 ECPAS TBC1D30 TMEM74 SCUBE2 IGFBP3 DENND1B ZNF503 SFRP2 SHISA2 DLL1 RGMA DAZL H2AC6 DLK1 SALL2 ATP9A SMOC1 ZPLD1 NAV1 SOX1 RASSF10 NRG1 ZNF385B ZFYVE16 STOX1 FZD2 SALL3 H2BC21 KIF13A SIX3 SOCS3 PRSS23 HES5 FEZF2 C6orf141 USP49 GADD45G CNTN2 SALL4 KCND2 LRRC3B VCAM1

Column: tx400402j_si_004.xlsx-PS_down-Unnamed_5
Caption: tx400402j_si_004.xlsx
Genes (139): ARHGAP15 TPBG HESX1 LIX1 SLC6A8 HIF3A SPAST SP8 FBXL14 PRUNE2 NSUN7 SFRP1 TMEM178A GALP ELP4 RBM24 TNFRSF19 LMO3 CNPY1 CCDC136 NXPH3 SERPINF1 SNX25 GPLD1 GTF2H5 NKAIN4 ABHD14A AKAP9 NAV1 NRIP3 STOX1 HS3ST3B1 POU3F1 ARX SLC27A3 GREB1L MAK IGDCC4 LRRN1 SALL3 GLIS3 CRYBA4 YPEL1 C1orf53 PAX6 CDH8 PCDHB7 SMAD1 GARIN1B TOX3 STAT5B RNF130 LRP2 RND2 MATN2 KIZ DENND11 KCNK10 SCUBE3 CCKBR COL4A6 NFATC4 GALNT10 MYCL GPRC5B CXCR4 DENND1B HDAC9 MICAL1 CEMIP2 AGBL1 PLXNC1 PCDHB4 CCDC177 LRRC4 TMEM88 H2BC12L LHX2 YPEL2 FBN1 WDFY3 KCNH5 TMEM18 WDFY1 ERAP1 TMEM74 CDH2 SALL4 GLUD2 NKAIN3 MOSMO GPC3 KAT2B BCOR PRND SFRP2 DYNLT2 ZEB2 NRG1 CCNG2 WFIKKN1 CLP1 FZD5 SCAF4 LFNG ME3 ZSCAN31 BCO1 SLC35G1 CACHD1 HNRNPC PCDH18 CAVIN3 C2orf68 ABCA5 DRD4 ANOS1 PPP1R9A LRRC34 AGBL2 CFAP210 OTX2 IL1RAPL1 SCCPDH MAB21L2 FNDC5 MFAP3L STXBP4 KIF23 ZC3H12C LCTL KIF13A TRPC4 SULF1 PRDM16 SOX2 CTNND2 PITPNM3 CNKSR2

Column: tx400402j_si_004.xlsx-PS_down-Unnamed_6
Caption: tx400402j_si_004.xlsx
Genes (22): LFNG NR2F2 MATN2 NXPH3 GREB1L NSUN7 GTF2H5 COL4A6 SLC35G1 ZFYVE16 GLUD2 PRND LIX1 GPRC5B SOCS3 IGFBP3 CNKSR2 SPAST LHX2 NRG1 YPEL1 YPEL2

Column: tx400402j_si_004.xlsx-PS_down-Unnamed_7
Caption: tx400402j_si_004.xlsx
Genes (168): SOX1 CXCR4 DENND11 GALP C2orf68 TMEM74 DLK1 PCDHB4 USP49 SALL2 CEMIP2 CFAP210 C6orf141 LMO3 HNRNPC CRYBA4 PPP1R9A SCUBE3 CAVIN3 GARIN1B NFATC4 NKAIN4 KCNK10 CDH2 ARHGAP15 H2BC21 ZNF503 ZNF385B ZPLD1 FZD5 RBM24 ZEB2 SERPINF1 SCUBE2 KIF13A POU3F1 MAK BEST4 MICAL1 ARX PLXNC1 SOX2 CACHD1 SIX3 RSPO2 NR2E1 WNT5B DLL1 STAT5B ABCA5 ELP4 CCNG2 IL1RAPL1 PITPNM3 SHISA2 SLC6A16 FNDC5 CLP1 SMOC1 CNPY1 TMEM178A LIM2 SLC6A8 AKAP9 SFRP2 CCDC177 WDFY3 HES5 ATP9A PCDH18 SLC27A3 CTNND2 PTX3 FZD2 SP8 HESX1 SULF1 BCO1 BCOR FBXL14 H2BC12 GREB1L OTX2 MFAP3L CA4 FYB2 TMEM88 WFIKKN1 NAV1 DRD4 SCCPDH F2RL2 ZSCAN31 KCNH5 STOX1 FBN1 LRRC34 FEZF2 KCND2 H2BC12L MAMDC2 HS3ST3B1 MAB21L2 GLIS3 TOX3 NRIP3 GPLD1 ME3 PRSS23 PRUNE2 CNTN2 MOSMO MYCL SALL4 NKAIN3 SCAF4 TRPC4 SALL3 PCDHB7 KAT2B ECPAS CNKSR2 H2AC6 RND2 SMAD1 ERAP1 DENND1B ABHD14A KIF23 LRRC3B STXBP4 SFRP1 AGBL2 RNF130 ZC3H12C HDAC9 C1orf53 SNX25 CCDC136 TNFRSF19 LRRN1 TMEM18 CCKBR HIF3A GALNT10 GADD45G KIZ ANOS1 SOX11 TBC1D30 WDFY1 LRRC4 IGDCC4 DYNLT2 PAX6 CDH8 PRDM16 KCNJ13 RGMA GPC3 TPBG H2BC5 LRP2 AGBL1 DAZL LCTL RASSF10 VCAM1

Column: tx400402j_si_004.xlsx-PS_down-Unnamed_8
Caption: tx400402j_si_004.xlsx
Genes (309): LUC7L ZNF302 PAPLN EGLN3 BPTF LPAR1 FBXL3 EEF1A1 ANKRD6 C3orf38 NSD2 PPOX SLC9B2 UNC5D FST XPO1 CSTF2T RBM33 THAP2 FBN1 ARID2 MAP2K6 CALD1 TPBG CCDC136 DPP7 SPAG9 CLEC18A ABCA5 ZNF451 COLGALT2 EFHC1 PCMTD1 GTF2IRD2 SPIN3 CA14 ZBTB35 RYR3 DUSP4 CNOT3 CNTNAP3 TCIM GPC6 PLPP5 ACRBP FAM174B CD47 ZEB1 CTPS2 SOX11 NOVA1 RSKR ZNF827 DKK1 PHYHD1 CCNT2 RAD52 MEX3B KMT5B PCDH18 KANSL1L CWC22 UBE3D CEP68 ASTN1 BCL2L11 TTC23L CADM4 SPON2 ZNF148 TCERG1 SGCB RASA2 CERK UQCC1 GNRH1 NCAN ARHGAP5 CLTRN ZBED8 KCNT2 IL1RAPL1 CAND1 PTK2 ZNF555 DENND1B PURG C1orf54 MTBP CREBRF PMS1 SCAF11 WDFY1 TRPM8 FEZ1 ZMYM2 EFS KIF13A ZMAT1 DCUN1D4 HNRNPR KCNB1 DHRSX NUMA1 RBM15 NPY2R RAP1GDS1 RDM1 BAZ2B LRRC34 C2orf68 RFX4 VSNL1 SSBP1 MFNG PPP1R3E ZNF207 CFAP91 AP5M1 SCARA3 SCCPDH CCAR1 RFFL KCNK10 GCNT1 ZFYVE16 CENPV ARHGEF4 TIGD4 ARNT2 ST7L EMX2 MSL3 CADPS ZKSCAN3 TLK2 TRERF1 CAPS2 ARGLU1 GOLGA1 C1QTNF12 EXT1 CBX5 MACROH2A1 PAMR1 ACTC1 GALNT10 GOSR2 SLC25A29 ST8SIA2 AGBL3 FARP1 CHI3L1 SYTL2 PBLD CNOT4 RFX3 RBBP4 FAM124A CYP4V2 DMAC2L ARHGEF40 ZBTB16 GARIN1B IST1 SOX3 KMT2A NKAIN4 ZNF785 RNF130 EGF STK32A ZNF385D PCDH17 WTAP CDK19 HNRNPU DDX17 DNALI1 MIER3 GPX7 ADSS2 PARP8 SHISAL1 MTHFD2L NRDE2 PPP1R9A HEPH SDK2 FAM219B AJUBA SYT11 FSBP RPL37 LRRC8B SORCS2 DHX57 ADAMTS20 NPR2 TTC23 ZNF397 SLC25A21 ZNF93 FXR1 FUBP1 PRUNE2 NF1 RIMKLB CREBZF KIAA1958 DPYSL3 DIPK1C DMRT3 ZNF219 CARD8 YPEL1 LRATD2 RPAIN ZBTB10 ZFP14 PHIP GPR27 FZD3 EPC1 DST ACTN3 MRTFB PPP1R17 NBPF1 MSI2 ARMCX4 P2RX4 SP5 CYP26A1 CPSF6 ZNF521 GRP C2CD2 ZBTB26 NOS2 SLC6A16 YLPM1 CASD1 TLK1 RTN1 CCDC102B STK38 TSPOAP1 MID1 LGI1 MSL1 SOX2 TARDBP ALG10B MFAP3L SPON1 ZBED11 CYTH2 GIT2 ARAP2 ANK2 EPM2AIP1 PCDHB6 TMEM218 TRA2A STAU2 TIGD1 PDCD4 DNAJC18 ZNF546 RBBP6 FJX1 CA11 TSPAN11 CUL3 TSC22D1 ZNF529 NAA38 EPHA4 LPAR4 SETD5 TMEM267 MT1M ZMYND11 PDLIM7 EID2B ILDR2 TMX3 NAALAD2 NAV1 LMO1 ODAD2 CNTNAP2 RUFY2 ZC3H12C AXL PNISR POU4F1 PROK2 FHOD3 FSD1L NLGN1 VAMP1 THAP9 TXNDC15 TRIM8 PGAP1 AR ATOH7

Column: tx400402j_si_004.xlsx-PS_down-Unnamed_9
Caption: tx400402j_si_004.xlsx
Genes (76): NBPF1 PAPLN C1orf53 PCDH17 SCCPDH CEP68 MICAL1 LRP2 DDX17 FZD5 PHYHD1 CYP4V2 TNFRSF19 ABCA5 NOVA1 LRATD2 PDLIM7 PGAP1 XPO1 KCNK10 SPIN3 ZBTB16 WDFY3 STK38 RBBP6 PNISR LRRN1 BAZ2B H2BC12L CERK TRA2A RASA2 DHRSX ZNF503 DIPK1C EFHC1 CCDC102B SMAD1 FHOD3 PBLD SULF1 DST FSD1L ANKRD6 FAM174B PTK2 RFX4 TRPC4 CNOT3 KIF13A RFFL CBX5 ILDR2 UBE3D DMAC2L ZBTB35 CDH8 BCL2L11 DHX57 ZMAT1 DENND1B PPOX CTNND2 H2BC5 CAND1 SCUBE3 KCNJ13 TTC23L SP5 MIER3 MEX3B IGDCC4 AP5M1 HESX1 ZKSCAN3 CYP26A1

Column: tx400402j_si_004.xlsx-PS_down-Unnamed_10
Caption: tx400402j_si_004.xlsx
Genes (390): FAM124A ZEB1 NR2E1 CWC22 ZMYM2 KCNB1 FYB2 PHIP CTPS2 ARNT2 RBBP4 SLC25A29 TTC23 NRIP3 ZNF397 BEST4 LRRC4 CREBRF ZNF827 SOX1 LMO3 ATOH7 CALD1 ZNF555 EFS ANKRD6 FZD3 MTBP GOLGA1 RBM24 SMOC1 GIT2 KANSL1L SCUBE2 WDFY1 ZNF529 CPSF6 SCAF11 PPP1R3E RAP1GDS1 CNOT4 TIGD1 AGBL3 HNRNPU AKAP9 SORCS2 LMO1 GLIS3 FNDC5 USP49 ZBED8 PURG DNALI1 LRRC3B TMEM74 ARHGAP5 FZD5 CRYBA4 CEMIP2 PCDHB7 PTX3 VCAM1 SDK2 ARAP2 CDH2 ZPLD1 IL1RAPL1 THAP9 KIF23 SCCPDH ZBED11 EMX2 NOS2 RPL37 ME3 NUMA1 SLC6A8 ARID2 KIF13A RSKR NPR2 STK32A PRUNE2 KIZ ARHGAP15 RAD52 CXCR4 GTF2IRD2 TSC22D1 RND2 AJUBA DRD4 PLPP5 CYTH2 TARDBP SLC6A16 CFAP91 TLK2 NF1 ZNF451 KMT5B WFIKKN1 SLC27A3 SCARA3 RASSF10 SOX11 HES5 RFX3 FEZ1 THAP2 CENPV FJX1 BPTF ZNF785 NRDE2 CARD8 DPYSL3 VAMP1 EGF CNTNAP3 GPX7 LGI1 FSBP NAV1 SPON2 ABCA5 ANOS1 MAK ARHGEF4 PRDM16 CNTNAP2 POU4F1 TRPC4 CNKSR2 TCIM ARX SCAF4 PITPNM3 CADM4 RIMKLB RBM33 RGMA MYCL NKAIN4 GALP PNISR NAALAD2 SPAG9 PARP8 DNAJC18 MAB21L2 HIF3A DPP7 TCERG1 C2orf68 HNRNPC FEZF2 CDK19 CAPS2 ST7L ZSCAN31 P2RX4 PAMR1 ACTC1 MRTFB AGBL2 ADAMTS20 RYR3 NLGN1 TMEM178A BCOR CSTF2T ERAP1 UQCC1 ZC3H12C SLC25A21 RBM15 MFNG SPON1 MT1M HS3ST3B1 ZNF207 TXNDC15 TMEM18 ZNF148 MSL1 DUSP4 CCNG2 CA11 RNF130 CCDC136 ZNF302 TBC1D30 PCDHB6 ATP9A CACHD1 KIAA1958 H2BC21 PLXNC1 ANK2 EID2B TSPOAP1 PCMTD1 ZNF219 FBXL3 FBXL14 UBE3D CLTRN SERPINF1 RTN1 SALL2 GCNT1 RDM1 C1QTNF12 SHISAL1 MID1 ECPAS AR ODAD2 ZBTB26 POU3F1 LPAR1 NPY2R C2CD2 MSI2 TMEM218 KMT2A GADD45G GPC3 TMEM267 KAT2B GARIN1B CNTN2 EXT1 HDAC9 EEF1A1 CREBZF NSD2 PMS1 TRIM8 YLPM1 RSPO2 ACTN3 ELP4 ADSS2 CD47 PPP1R17 STOX1 CA14 HEPH EGLN3 MFAP3L NCAN PCDH18 ARMCX4 STAU2 CNPY1 FARP1 STXBP4 CHI3L1 ZEB2 DMRT3 PCDHB4 GOSR2 SALL3 SFRP1 SYT11 HNRNPR NAA38 ZFYVE16 ALG10B CCKBR ACRBP MTHFD2L LRRC8B SIX3 ZNF385B BCO1 DENND11 MSL3 DCUN1D4 TRPM8 KCNH5 SALL4 DLL1 PGAP1 CLEC18A CLP1 SETD5 LCTL GRP RUFY2 SFRP2 AXL SP8 TRERF1 SNX25 FZD2 DST WTAP CTNND2 FBN1 MAP2K6 ZMYND11 ARGLU1 F2RL2 LUC7L C1orf54 CADPS SHISA2 FXR1 CAVIN3 SLC9B2 DKK1 FSD1L KCND2 PAX6 IST1 CCDC177 PDCD4 WNT5B GPR27 SOX3 GPLD1 NFATC4 SYTL2 KCNT2 DYNLT2 C3orf38 ST8SIA2 LIM2 ZBTB10 VSNL1 PROK2 LPAR4 MOSMO H2AC6 YPEL1 DAZL OTX2 GREB1L SSBP1 DLK1 RASA2 EPHA4 TSPAN11 H2BC12 RPAIN CCNT2 CA4 CASD1 ASTN1 TIGD4 C6orf141 ABHD14A SOX2 TMX3 COLGALT2 ZNF546 AGBL1 GNRH1 DENND1B SGCB EPM2AIP1 PRSS23 NKAIN3 MACROH2A1 TMEM88 TLK1 ZNF521 ZFP14 PPP1R9A UNC5D GPC6 MAMDC2 FAM219B ZNF385D FUBP1 CUL3 ZNF93 GALNT10 CCAR1 TOX3 STAT5B LRRC34 ARHGEF40 TPBG FST EPC1 CFAP210

Column: tx400402j_si_004.xlsx-PS_down-Unnamed_11
Caption: tx400402j_si_004.xlsx
Genes (267): CNTNAP2 SMAD2 SEPSECS SENP6 PTPRZ1 TMEM31 PLPP5 ZNF853 LRCH3 PDCD6 CD47 TBC1D15 RANBP17 MYEF2 ZFHX4 TRIM8 ADGRV1 MEF2A SUZ12 SLC39A6 MEIOB ZMYM2 TMTC1 FNDC3A MACF1 DDX5 MCF2L SETDB1 TOP6BL DPY19L1 ZNF573 INTS6 METTL21A CDC14A RCBTB2 EMSY XTBD1 ADA2 SKP2 SLC9B2 NBAS ZNF280C MTF2 TMC7 PPP2R5E SLC35G1 LOC389831 GTF2H5 CDKL3 ALG13 MAP3K2 CMTM5 ZNF33A NUFIP2 RPP30 ZNF302 TRIM32 B4GALT4 POGZ CAP2 CENPC RPL31 ZNF25 SEC62 MEGF10 SENP8 ATAD5 WDR27 ENO2 FAM20C TMEM218 ZNF678 CEP70 KPNA5 BICD1 DSTYK PTK2 MSS51 ZNF177 ZNF638 CENPV CRB2 KMT2A NGLY1 YME1L1 ADAM23 STON1 IGSF21 MED6 FGF9 ZSCAN18 CIRBP EMP3 TASOR BPTF IPO5 EZH1 RPAIN RBM25 ADORA1 NTF3 UBN2 P3H4 LIPT1 ZNF785 ENAH FAM135A PSTK ZEB1 USP47 NSD1 FBXL17 RAB2B RGMB ZNF226 HNRNPH3 ETV1 ZFP69B FGD4 ZNF280D ZNF510 NKAPD1 RBM4 SAT2 ZNF519 AEBP2 ALG10B PNISR PDLIM7 PABIR3 TTC17 GLCCI1 RIMKLB DAB1 CNOT4 ZC3H6 EGLN3 CIART DPY19L3 YPEL1 ING5 RPL37 ANKRD50 OLA1 GRIA3 BACC1 OPN1SW NLGN1 FAM76B ZNF24 LPAR1 AOX1 DRAM2 TUT4 FAM3C DOP1A TM9SF3 CD200 POU4F1 MARVELD1 BTBD8 DHRSX VWDE N4BP2L2 FRZB EFS ADNP SLC1A2 LSAMP PAPOLG ASAH2B PDE10A SLAIN2 PLCL2 DIDO1 ZNF141 ROR1 CHD2 LGALS3BP MPHOSPH9 SNX13 PCNX1 WSB1 GATAD2B EFNA2 TYW5 NSUN7 TPCN2 KLHL24 QTMAN RAD54B BCLAF1 RSF1 GPR19 CDH9 ELK4 ZXDC PPP4R2 CALML4 SREK1 SCAI ZIC2 SGCB SORD ZNF382 RFX3 WDR33 FBN2 SNX25 PRR5L CD99L2 LRIG3 PER2 PAFAH1B1 ZNF569 YBEY TRPV1 L3MBTL1 DDX25 CFAP97 FZD8 TCF3 PRKACB WNK3 FAXDC2 AKT2 PDCD5 CCDC50 PGAP1 RNF130 FBXL20 SETD5 SMAD4 ZNF280A TDRD3 SGK2 UGGT2 WAC ARID2 RBM26 PHF20L1 NAV1 S100PBP OGA IFT74 TTYH1 KATNBL1 GLMP ZNF207 PHTF2 RAB11FIP3 CCZ1B ZNF385D PKD1L2 RPS15A RECK GK5 RIT1 DDR1 FNBP4 FBXO9 SERPING1 METTL22 PRRT2 ARHGAP44 SFPQ AGAP4
